Paper: PMC3821545
Gene lists read by software from the paper's tables and supplementary files (Rummagene). Names were converted to human gene symbols, whatever the organism studied; row order is not kept.

Column: v1.xml-TABLE_1-Employment
Genes (9): ADK, AQP1, CASP4, COX5A, ERMAP, FLT3LG, KY, MCAT, MMP12
